Paper: PMC6789106
Gene lists read by software from the paper's tables and supplementary files (Rummagene). Names were converted to human gene symbols, whatever the organism studied; row order is not kept.

Column: 41598_2019_50876_MOESM1_ESM.xlsx-UAE_S001-SNPEFF_GENE_NAME
Caption: Table S1
Genes (177): A2M, ABCB1, ABCC1, ABCC6, ACKR1, ADH1C, ADORA2A, ADRB1, ADRB2, AHSG, AKAP10, ANGPTL6, APOA5, APOE, ARMS2, ASCL5, ASIP, ATIC, AURKA, BBS2, BCL11A, C11orf65, CACNA1S, CALCR, CASP12, CBR3, CCND1, CD244, CD44, CETP, CFH, CFTR, CHI3L1, CHIT1, CHRNA3, CIITA, CILP, CLEC7A, CNTNAP2, COL11A1, COL1A1, COMT, COQ2, CRYGB, CTH, CTLA4, CYP11B2, CYP2B6, CYP2C19, CYP2E1, CYP3A4, DNAAF4, DNASE1, DPP6, DPYD, DRD3, EDN1, ENOSF1, ENPP1, EPHX1, EPO, ERCC6, F13A1, F13B, F5, FAAH, FASLG, FCGR2A, FGFR4, FKBP5, FSHR, FTO, FUT2, GABRA2, GATA4, GATM, GDF5, GHR, GLCCI1, GNB3, GRIK2, GRIK4, GRN, HAO1, HERC2, HEXB, HNF1A, HPS5, HTR1A, HTR2C, IGF2BP2, IL10, IL10RB, IL13, IL1B, IL4R, IRF5, ITGA2B, KCNIP4, KCNJ11, KIF6, KRT75, LDLR, LIPC, LOXL1, LPL, MAPKAPK3, MBL2, MSMB, MYNN, MYO9B, NAT2, NAXE, NEDD4L, NOS2, NOS3, NQO1, NUCB2, OAS1, OCA2, OLR1, OPTN, OTC, OTOF, P2RY11, PAQR6, PCSK9, PLA2G7, PLAU, PLEKHG6, PODXL, POLR1G, PON1, PPAN-P2RY11, PRODH, PRSS53, PTGFR, PTPN22, RET, RNF212, RPGRIP1L, SAMD4A, SCN1A, SEMA3C, SLC24A5, SLC28A3, SLC2A9, SLC30A8, SLC45A2, SLCO1B1, SMAD7, SNTB1, SOD2, STAT4, STOX1, SUMO4, TAS2R38, TBXT, TCF7L2, TERT, TG, TGFB1, TLR1, TLR5, TMEM260, TPCN2, TRAF3IP2, UGT1A9, UMOD, VEGFA, VKORC1, WFS1, WWC1, XPC, XRCC1, XYLT2, ZNF365

Column: 41598_2019_50876_MOESM1_ESM.xlsx-UAE_S002-SNPEFF_GENE_NAME
Caption: Table S1
Genes (172): A2M, ABCB1, ABCC6, ADH1C, ADORA2A, ADRB1, ADRB2, ADRB3, AGT, AHSG, ANGPTL6, ANKRD17, APOA5, APOE, ART4, ASCL5, ATG16L1, BBS2, BCAM, BCL11A, BDNF, C11orf65, C8orf34, CACNA1S, CALU, CAPN10, CASP12, CCDC40, CCL2, CD44, CELSR2, CETP, CFH, CHI3L1, CHRNA3, CHRNA5, CIITA, CILP, CNTNAP2, COL11A1, COL1A1, COQ2, CRYGB, CTLA4, CYP2B6, CYP2C9, CYP3A4, DBH, DNASE1, DPP6, DPYD, DRD3, EGLN1, EML3, ENOSF1, EPO, F13A1, F13B, F5, F7, FAAH, FASLG, FCGR2A, FGFR4, FKBP5, FRZB, FSHR, FTO, FUT2, GATA4, GCGR, GCKR, GLCCI1, GP1BA, GRIK2, GSTP1, HAO1, HAS3, HERC2, HEXB, HPS5, HTR1A, HTR2C, IFNG, IGF2BP2, IL10, IL10RB, IL13, IL4R, IL6R, IRF5, KCNJ11, KIF6, KRT75, LDLR, LIPC, LPL, MAG, MAPKAPK3, MCM6, MMP2, MTHFD1, MTRR, MYC, MYO9B, NAT2, NAXE, NLRP1, NOS3, NPSR1, NQO1, NT5C2, NUCB2, OAS1, OCA2, OLR1, OTOF, P2RY11, PAQR6, PCSK9, PLA2G7, PLAU, PLEKHG6, PODXL, PON1, PPAN-P2RY11, PREX2, PRODH, PRSS53, PTGFR, PTH, PTPN22, RASGRP3, RB1, RET, RNF212, SAMD4A, SCN1A, SERPINA7, SLC2A9, SLC45A2, SLC47A2, SLCO1B1, SMAD7, SOD2, STAT4, STOX1, SUMO4, SYCE2, TAS2R38, TBXT, TCF7L2, TERT, TG, TGFB1, TLR1, TMEM260, TRAF3IP2, UCP2, UGT1A8, UGT1A9, UMOD, UMPS, USH1C, VEGFA, VKORC1, WFS1, WWC1, XPC, XRCC1, XYLT2, ZNF365

Column: 41598_2019_50876_MOESM2_ESM.xlsx-UAE_S001-SNPEFF_GENE_NAME
Caption: Table S2
Genes (165): ABO, AGXT2, ALDH3B2, ALG9, ANKDD1B, AOAH, APOBEC3H, ARMC2, ARPC5L, ATG9B, AURKC, B3GNT6, C5orf58, C9orf43, CASP12, CCDC149, CCDC198, CCDC32, CCNQ, CD207, CDCP2, CDH2, CEACAM20, CEACAM21, CHN2, CIB3, CIMIP2A, CLTCL1, CPSF1, CRNKL1, CWC15, CYLC2, DCP1A, DDX60L, DGKK, DGLUCY, DNAH11, DRC11L, DSC3, EMG1, FUBP1, FXYD4, FZD6, GAB4, GABRR1, GPHB5, GPR162, GREB1, GRIFIN, GRIN3B, GRIP2, GUCY1B1, HEATR4, HRNR, HTRA4, IL12RB1, ITIH5, ITPR3, JRK, JSRP1, KCNJ16, KCP, KLHDC8A, KRT24, KRTAP4-8, KRTAP7-1, LENG9, LILRB3, LIN37, LYLDT1, MED31, MMP28, MOB3C, MPP2, MROH5, MS4A12, MS4A14, MTTP, MUC3A, MYL12B, MYO19, MYZAP, NATD1, NEFL, NFU1, NIBAN3, NIPAL2, NLRC3, NME4, NOP16, NPHP4, NPRL3, NUCB2, NUDT11, NUDT18, OAS1, ODF2, OPLAH, OR2T35, OR4E1, OR8K1, PCDHB10, PCSK6, PDE4DIP, PDE6G, PGPEP1L, PHB2, PIEZO1, PIGN, PIK3R6, PKD1L3, PLA2G2C, PLCD3, PLIN4, POLDIP2, PRDM15, PRR36, PSRC1, PYGL, RASL10A, RBBP6, RBIS, RECQL4, SBK2, SERPINA2, SIGLEC12, SLC22A10, SLC22A24, SLC37A4, SLC46A1, SLC67A1, SLC6A18, SLC6A6, SLC7A11, SMC1B, SRD5A2, STAU1, SYNM, TEX13A, TEX26, TIGD6, TLE2, TLE4, TMEM216, TOR1AIP1, TRIL, TRPM1, TRPT1, TSPEAR, UNC93A, UNC93B1, VDR, VTN, XKR5, YTHDF3, ZFP41, ZFP62, ZFP91, ZFPM1, ZNF419, ZNF492, ZNF516, ZNF598, ZNF787, ZNF852

Column: 41598_2019_50876_MOESM2_ESM.xlsx-UAE_S002-SNPEFF_GENE_NAME
Caption: Table S2
Genes (245): ABCB5, ABO, AGXT2, ALDH3B2, ALG9, ANKDD1B, AOAH, APOBEC3H, ARMC2, ARMS2, ARPC5L, ASPN, ATG9B, AURKC, AVPI1, B3GNT6, C5orf58, C9orf43, CANT1, CAPN15, CASP12, CCDC149, CCDC198, CCDC32, CCNQ, CD207, CDCP2, CDH2, CEACAM20, CEACAM21, CHIT1, CHN2, CHRFAM7A, CIB3, CIMIP2A, CIMIP2B, CLTCL1, CNTN5, CPSF1, CRNKL1, CSNK1G1, CTHRC1, CWC15, CYLC2, CYP2C18, DACH1, DCP1A, DDX60L, DGKK, DGLUCY, DIDO1, DNAH11, DNAJC17, DRC11L, DSC3, EFCAB13, EFCAB5, EMG1, ETFBKMT, FAM163A, FKBP1B, FUBP1, FXYD4, FZD6, GAB4, GABRR1, GPHB5, GPR162, GREB1, GRIFIN, GRIN3B, GRIP2, GSDMB, GUCA1C, GUCY1B1, HEATR4, HIBCH, HLA-DQB1, HRNR, HTR3D, HTRA4, IFI27L1, IL12RB1, IQSEC1, ITIH5, ITPR2, ITPR3, JRK, JSRP1, KCNJ16, KCNMB3, KCP, KLHDC8A, KLK12, KRT24, KRTAP19-6, KRTAP29-1, KRTAP4-8, KRTAP7-1, LAD1, LENG9, LFNG, LILRA3, LILRB3, LIN37, LYLDT1, MAP2K3, MED31, MMP28, MOB3C, MOK, MPP2, MROH5, MROH6, MS4A12, MS4A14, MT1G, MTTP, MUC3A, MYL12B, MYO19, MYZAP, NATD1, NEBL, NEFL, NFU1, NIBAN3, NIPAL2, NLRC3, NME4, NOP16, NPHP4, NPRL3, NUCB2, NUDT11, NUDT18, OAS1, ODF2, OPLAH, OR2T35, OR2T4, OR4E1, OR51B5, OR51F1, OR52A1, OR5M1, OR8K1, PATE4, PCDHB10, PCDHGB5, PCSK6, PDE4DIP, PDE6G, PGPEP1L, PHB2, PIEZO1, PIGN, PIK3R6, PKD1L2, PKD1L3, PLA2G2C, PLCD3, PLIN4, PLK5, POLDIP2, PRDM15, PRIM2, PRR36, PSG8, PSPH, PSRC1, PTCHD3, PTEN, PTGS1, PYGL, R3HCC1, RAI1, RASL10A, RBBP6, RBIS, RECQL4, RGMB, RNF133, RSPO1, SBK2, SERPINA2, SETBP1, SIGLEC12, SKA3, SLC22A10, SLC22A24, SLC37A4, SLC46A1, SLC67A1, SLC6A18, SLC6A6, SLC7A11, SMC1B, SRD5A2, STAU1, STK32C, STPG1, SYNM, TAL1, TEX13A, TEX26, TIGD6, TLE2, TLE4, TLR8, TMEM143, TMEM175, TMEM216, TMEM8B, TMPRSS11A, TMPRSS4, TMPRSS6, TOR1AIP1, TRIL, TRPM1, TRPT1, TSPEAR, UEVLD, UNC93A, UNC93B1, USH1C, VDR, VTN, XIRP2, XKR5, YTHDF3, ZAN, ZC3H3, ZFP41, ZFP62, ZFP91, ZFPM1, ZNF211, ZNF419, ZNF492, ZNF516, ZNF598, ZNF717, ZNF787, ZNF852
